Paper: PMC7526499
Gene lists read by software from the paper's tables and supplementary files (Rummagene). Names were converted to human gene symbols, whatever the organism studied; row order is not kept.

Column: fonc-10-544789.nxml--Gene
Caption: with the survival of patients with MPM (Supplementary Figure 2). The 14 immune-related genes (**Table 1**)  The information for the genes significant in MPM overall survival identified in TCGANT5EETS1C16orf54WIPF1FLI1ARHGEF6HLA-DRAPRKCHC5AR1SPATA13RCAN3NAPSBSAMHD1STX11
Genes (13): ARHGEF6 C16orf54 C5AR1 ETS1 FLI1 HLA-DRA NT5E PRKCH RCAN3 SAMHD1 SPATA13 STX11 WIPF1
